Paper: PMC2753169
Gene lists read by software from the paper's tables and supplementary files (Rummagene). Names were converted to human gene symbols, whatever the organism studied; row order is not kept.

Column: v1.xml-Table_1-Chlamydomonas
Genes (10): IFT81, IFT38, IFT52, IFT56, IFT20, IFT54, IFT80, IFT70A, IFT172, IFT88

Column: v1.xml-Table_1-Mus_Protein
Genes (13): IFT81, IFT57, IFT54, IFT25, IFT52, IFT20, IFT88, IFT172, IFT80, IFT22, IFT74, IFT27, IFT46
